Paper: PMC11091524
Gene lists read by software from the paper's tables and supplementary files (Rummagene). Names were converted to human gene symbols, whatever the organism studied; row order is not kept.

Column: main.nxml-Table_4-Gene
Genes (7): IL10 IL13 IL18 IL6 OCLN TJP1 TLR4
